Paper: PMC8543035
Source: Rummagene, which extracts columns of genes from supplementary tables. Genes are given as human symbols even where the study used another organism, and not in the table's order.

Column: fmicb-12-738983.nxml--Immunomodulatory_factors
Caption: mediated by stimulation of pro-inflammatory factors (IFN-γ, TNF-α, and IL-1β; Jiang and Xu, 2020; **Table 1**)  Immunological modulation of MSCsiNOSCCL2IDOSemaphorin-3AB7-H4HLA-GGalectin(s)HO-1IL-6TGF-βIL-10PGE2FasL
Genes (7): CCL2 HLA-G HMOX1 VTCN1 IDO1 IL10 IL6
